Paper: PMC12128679
Source: Rummagene, which extracts columns of genes from supplementary tables. Genes are given as human symbols even where the study used another organism, and not in the table's order.

Column: NIHMS2077720-supplement-13.docx-0-Full_Sample_N_737_1; NIHMS2077720-supplement-13.docx-0-Full_Sample_N_737_3
Genes (6): AICDA, MMP1, ACACB, IGFBP1, COQ2, SLC12A8
